Source: Rummagene, which extracts columns of genes from supplementary tables. Genes are given as human symbols even where the study used another organism, and not in the table's order.

Genes (33): BMAL1, CEBPA, FOXA1, FOXH1, FOXK2, FOXL2, FOXM1, FOXO1, FOXO3, GATA3, GATA4, GATA6, HOXD13, ISL1, KLF3, KLF5, MAFA, MEF2A, MEF2B, MEF2C, MEIS1, MYB, MYBL1, MYBL2, NANOG, NKX2-1, NKX2-2, NKX2-5, NR5A2, OLIG2, PAX5, PAX8, PBX1
Column: jci-135-183353-s083.pdf-36-TF

Paper: PMC11827849
